Gene lists read by software from the paper's tables and supplementary files (Rummagene). Names were converted to human gene symbols, whatever the organism studied; row order is not kept.

Genes (142): BTG2, PDCD1, LETM2, KCNT1, SPMIP5, TRIM21, CEACAM1, FCER1A, IL12RB2, TNFRSF10C, ZFP36, DHRS12, TMEM272, OSM, OXER1, HP, DRICH1, RIPOR3, TEX101, ZDHHC18, H4C15, THNSL1, PCOLCE2, ICAM3, DEFA1B, P2RY10, RNF19B, COP1, GBP6, H2AC18, RFLNB, CRACDL, DHRS9, P2RY13, MPZL3, MMP8, NUAK2, CEACAM3, OTX1, COL17A1, OLFM4, SDK1, TCN1, EFNA1, SDR42E1, TRANK1, RGS2, TIGD3, BPI, ATP2A1, MPZL1, SUMO4, LST1, AKAP12, CXCR1, H2AC19, TMEM140, B3GALT2, CD8B, LCN2, CSGALNACT1, ABCA13, ADGRE3, ITGB8, ASF1B, NOG, H2BC18, PET100, CD300LD, NT5C2, DEFA4, TRIM24, TNFRSF9, NPAS1, SPTSSB, CEACAM8, MSRB2, HCAR2, TACSTD2, SIGLEC7, CACHD1, CD8A, CCN3, MAP1LC3A, JAML, MS4A3, THBD, DRC12, ZBED1, FAM174A, PELO, LTF, ELANE, PAQR8, FRAT2, NFAM1, KLHL21, HTR3B, PADI2, LAMTOR4, HTR6, IER3, ABCG1, ANKUB1, PAQR6, S1PR4, PHLPP1, CHRNA10, SYNM, POLB, OLFM2, GPR146, KLHDC8B, RGL3, ISL2, AFAP1L1, CRISP3, LRRN3, CPA3, ENPP3, ARPP21, KIR2DL1, AMD1, IKBIP, NFE2, MS4A2, DUSP6, OLR1, B4GALNT3, KIR3DL1, CCR4, MID1IP1, ARRDC3, CEACAM6, NDEL1, H1-6, HSPA1A, FBLN2, CDA, B3GNT3, CAMP, LPL
Column: Table_4.xlsx-Disease_vs_Health_Down_DEG-Symbol
Caption: clustering heat map ( Figure 1C ). All DEGs and RASEs are listed in **Tables 4**  Click here for additional data file

Genes (200): MS4A7, COL1A1, FGF2, RASGEF1A, NR4A1, CCN1, CCL3, TP73, LDHD, WNT5A, SH3RF1, TRIO, RRAS, ZNF415, CHST2, DDAH1, HEG1, GOLGA8H, VSTM2B, PCDHGA10, KCTD3, NFATC4, JUP, TRPC3, ADGRE1, KIFC3, ARHGEF12, CH25H, PRSS23, PRRX2, ARHGEF28, ADAMDEC1, C1QA, RHOC, GSTA4, KCNH8, ATF3, GARIN4, PCDHGA1, ICAM4, PRSS57, F13A1, PIF1, MMP2, COL8A1, KLRF1, ERBB2, KIR2DL3, H2BC10, FSTL1, KNDC1, FN1, PDGFRB, FEZ1, BLK, SATB2, NPIPB3, CERCAM, CDH11, KCP, SLC47A1, CEP78, H1-4, CD70, TBC1D12, C1QB, RAPH1, PENK, HMGB3, RND3, PRR5-ARHGAP8, CDKN2A, E2F1, KANK1, CD83, ZG16B, MLC1, SPRED1, GOLGA8O, HOXB7, C1S, ZBTB32, IGFBP7, THBS2, COCH, TMEM198, LY6G5C, H1-3, CALD1, NCR1, NUPR1, GFOD1, NPIPB12, NUDT8, BNC2, LASP1NB, MYO6, AREG, TSPOAP1, TMEM255A, MXRA7, C1QC, SERPINE1, NR4A2, MFAP5, OTOP2, SYT17, SORBS2, WASF1, ZNF703, CKB, UNC45B, PLA1A, EPS8, HES4, CDKN1A, OLFML2A, H2BC3, CSPG4, FOXD1, NEURL1, NINL, GK5, SETBP1, SEMA3A, DDO, MUC20, CMKLR1, MSR1, GOLGA8N, MUC16, TBC1D8, ARVCF, CYP2C8, CDT1, HAMP, FCRL6, BMP3, TUBB2A, DDN, COL1A2, PCDHGA7, RHOBTB2, B4GALT6, WDR62, CACNA1I, FST, SDR16C5, PDE2A, PCDHGB6, KLRC3, MTSS1, TVP23C-CDRT4, FAM169A, KEL, OSBPL5, SBDS, SLC1A4, COL3A1, RPH3A, ERFE, CMC1, GUCY1B1, PCDHGA6, CTSL, NRBP2, CCN2, TSHZ2, SLC12A5, GPR153, ABLIM3, NAALAD2, LIPA, EML6, TMEM63C, FGFBP2, CXCL12, B3GAT1, ASAP3, LIF, TMEM144, P2RX7, BCL2L10, C4BPA, PCDHGA11, PDGFC, MS4A4A, LILRB1, TRMT9B, H1-5, PPP2R3B, ZFYVE28, CD69, PDGFD, TSPAN9, CABP4, FFAR1, PTGDS, PRRX1, THBS1
Column: Table_6.xlsx-Disease_vs_Health_Up_DEG-Symbol
Caption: healthy individual groups. Compared with the healthy individual group, the MVP patient group exhibited 30**6**  Click here for additional data file

Genes (1302): FLOT1, ORAI3, SFPQ, AFTPH, TOGARAM2, NAALADL1, IL18BP, HEMK1, ATXN7L3, ITFG2, RBM25, DEK, MAEA, TRIOBP, GTPBP10, TOMM5, CASP1, GSS, CDC16, ALKBH1, ZNF254, INTS6L, IMMP1L, LUC7L3, BDP1, LTBP4, ARHGEF40, LMBR1L, TMEM218, SLC7A1, ATP6V0B, ATP6V1E2, UBE2I, NUCB2, ARHGAP25, ISG20, RNASET2, C8orf76, NFYC, TPM3, ZNF419, EXOC6, RSBN1L, TNFSF13B, PICALM, FGR, BUD31, NME8, MOB1A, CCNJL, CEP164, HSPE1, SSR2, FCRL2, ADGRE5, TCF25, PIGH, RANGAP1, RALGAPA1, CHMP4A, ATE1, PRDM5, DNAJC4, ALG5, SLC7A7, BCAP31, EGLN1, ADAMTSL4, CDK5RAP3, RTF2, TCTN3, NHLRC3, HDAC3, BEX2, SURF2, SH2D3C, TRIM39, ALKBH4, IQSEC1, SP110, NUP98, TMEM120A, C10orf88, ABHD10, GPBP1, BCS1L, SH3GLB1, DPH5, CCNL1, MED24, GLRX3, HCFC2, LRRK2, LMF1, LUC7L, YLPM1, TMUB2, KLRF1, LITAF, VEZF1, UROD, SURF4, ATP5MK, CD3D, ANP32E, KBTBD3, GID4, DPP9, CERS4, TMEM71, CRADD, ANPEP, TRAF3IP3, BCL6, PACS1, CSNK1E, APOBEC3H, NLRP1, FBXW11, CAPG, NAGK, CD244, RHOT1, CPEB4, SDR39U1, HSF4, RNF126, YIPF3, LSM7, ITPKB, SH2B2, OSBPL3, NEK9, CORO1C, UBXN11, PSMA1, RPL41, CBR4, ERAP1, CHCHD6, NPEPL1, TMEM59, LILRB2, RNF10, MBD5, CAAP1, ITPRID2, ARRDC2, CCNI, LEF1, ANKRD42, TRIM38, FNIP2, RAP1A, NAGPA, SLC12A9, ACOT9, DNAJC17, RAF1, NBPF19, AASDH, OS9, PRPSAP2, CHST7, RNPS1, MYC, LAP3, TP53RK, OAZ2, ITGB7, BCLAF1, FANCA, RBM28, SPNS3, UQCRQ, KHDC4, HIPK3, TLE3, IFNAR2, RPS9, ATG7, ZDHHC20, ZBED11, SPG11, IRF1, KRAS, NOLC1, TECR, ADGRE2, VSTM2B, GOLGA8B, SFXN4, SEC31A, ETV6, MX2, VPS29, HM13, CSAD, FAM241A, ZC3H11A, MTRES1, HLA-B, KANSL2, QTGAL, POLR1H, ORMDL2, GSAP, SAMSN1, WTAP, HKDC1, TBC1D22A, UBE2E1, ANKS6, SAT2, KTN1, ASCC2, LILRA1, ENO1, SH3BP2, PIGQ, ERMARD, ESYT1, RNASEK, LPCAT4, EOLA1, RAB4A, HNRNPA1, PLXDC1, HK1, PPP2R3C, PIP4P2, SLC38A6, ARPC4, CARD11, TJAP1, CFAP45, CUL9, GMFG, IFI27L1, MS4A1, RAD51C, SAFB, CACYBP, ZNF672, PTP4A2, UNK, NPRL3, PYGM, MAX, KDM5C, TPM1, MIA3, COX10, STX3, IDI1, XPO6, DLGAP4, ILK, COX7A2, RILPL1, IL32, MCEE, ANXA2, HNRNPUL1, TNFRSF1A, CATIP, SETD3, PRDM1, CFLAR, AGTPBP1, MNMIP1, DEF8, RNF34, CTSS, CKLF, EED, WBP1, CNBP, EIF2B4, PDCD5, RBM39, GPSM3, POLG, GSK3B, ZNF544, GANC, CACUL1, IL15, EMC8, TET2, NCOR2, PEX2, PARP2, ALPK1, ABI2, NDUFB5, NFX1, CD7, EIF3J, TBCE, HNRNPA2B1, KLHL17, POMT1, PNPLA8, TIPE2, PADI4, N4BP2L2, TP53, INTS11, HNRNPDL, ERICH1, IL21R, SFSWAP, TCFL5, MLLT10, EOLA2, HNRNPD, MED23, LYPLA1, KLF6, CUTC, STAU2, TNFSF14, SPG7, SBF2, VPS13A, ITPA, PRKCA, PRMT2, PRF1, WDR59, CUL7, RSRP1, GKAP1, INTS10, SAFB2, PRMT1, CCNY, FLT3LG, DECR1, ZMIZ2, CENPS-CORT, ZNF75D, LETMD1, PRORP, SETX, FXYD2, ZNF875, TNFRSF25, CYRIB, LDHA, MARK3, IKBKE, HSD17B11, RPS6KA4, BTLA, TEC, SGK1, GON4L, TRAPPC6B, RPS6KB1, SIRPG, PIGG, GABPB1, ASTE1, BRPF3, PTPN18, EIF3I, CARD8, RBPJ, SLC14A1, DENND10, ADAM28, PISD, EEF1D, PRDM2, LYSMD3, SLC66A2, ATXN2, MARCHF2, ILF3, D2HGDH, FCGR2C, ANKRD10, LRCH4, CFAP119, ZGPAT, RCHY1, DBNL, CSKMT, ASGR2, RABL2A, SP140, EZH1, CNOT2, CTSW, BAG6, TRAPPC4, PHF12, WIPI1, CREM, XRCC3, MRE11, CLEC4F, SERPINA1, GLMP, ADIPOR1, RPP30, GATB, METTL5, PPIL3, FNIP1, LGALS9, DHPS, NABP1, SERPINB6, COX20, METTL26, PINX1, COX7B, NCK2, ARHGAP9, VNN2, MRPL58, H3-3A, NCOA4, PTEN, STK4, PXK, ENSA, ZRANB2, DENND1C, ATG13, TM7SF2, LILRB3, AMZ2, TMLHE, ZNF18, NBDY, RTEL1, IRF3, QTMAN, FAH, SH3BP5L, TRMO, CCDC82, RBM5, TRPM2, CHURC1, NOSIP, ERVK3-1, NUBP1, PER1, EPG5, TVP23C-CDRT4, AKR1A1, MTRF1, TSTD1, SLC27A5, C11orf24, MBD4, SLC9A1, MTHFS, KLHDC4, ZDHHC7, KCTD20, ADAT3, MRPS6, CHFR, FUBP1, SLC35B1, RPA2, NTAQ1, SLC2A6, DUS2, BCL7B, SCFD1, CALM3, BCL2L13, ZNF101, STAG2, MPP1, ETAA1, ZRSR2, FCGRT, MPRIP, PATL2, IGSF6, IL12RB1, RGS9, RXRB, CEP85L, PLOD3, GLA, FCRL6, VMP1, PARP8, EPS15L1, TIMM10B, SLAIN2, MRS2, MYL5, DHRS12, IQGAP2, NIT1, CTSH, MSH5, SKA2, TRERF1, CERS5, LOC102724594, MAP3K3, KLHL36, ARPC1B, EEF2KMT, FBRSL1, PSMB5, TTI1, CBX1, BAIAP3, CLK1, UBE2D3, MAP3K4, SLC3A2, CERK, PFDN5, EFCAB13, MMS19, TECPR2, ZNG1F, PRKACB, PSMD6, PPP2R2A, ADCY7, MGAT1, CSNK1G1, ACAD10, CHD3, TOR1AIP1, MFF, CLEC12B, ATG4D, PRAM1, PRIM2, INTS15, ERP27, SYNRG, BFAR, KYNU, ADAMTS10, VPS13C, TTLL3, PIP5K1A, USP38, ANP32B, BCL2L11, TMOD4, C17orf67, RGS14, PGGHG, UNC13D, ARRB1, CD37, AP1S2, RCC1, NPLOC4, MBP, SELL, PHF1, HMGN1, TOMM7, PYGL, TUT4, KDM2B, SNX14, GFM2, CEP192, GPR108, KCNG1, NIPA2, YAF2, SHC1, CCNL2, RNF125, LRRC37B, TRIP11, GOSR2, CLEC7A, NPEPPS, DDX60L, COX4I1, PIEZO1, GLCCI1, GPS1, PTGES3, ASH2L, MYO15B, CENPM, ZNF420, ACD, ZNF568, SARAF, TRA2B, MBD3, CLK4, EXOSC2, GPALPP1, TEPSIN, JSRP1, USP19, WDR83, WDR73, PARP12, HSPBAP1, MTMR14, SLCO4C1, SPI1, CCDC159, DPEP2, PTPRC, SYPL1, EEF1A1, ARRDC1, SNAP23, CDK5RAP2, UROS, ZBTB49, TNIP1, UBE2J2, TMC8, SUMF2, CLEC2D, TRAPPC10, SNURF, TSC22D4, FUZ, RPE, CD86, IST1, KLHDC8B, ATXN1, SARM1, AHCTF1, BRWD3, ADD3, ANAPC5, SETD5, CES4A, CYSTM1, LARGE2, PILRA, DUT, CCL4L2, RPL32, SRPK2, ENY2, MTF2, HDAC8, PGS1, HINT1, DAD1, EEF1G, CASP2, MTMR1, PPIA, PMM2, ATP6V1G1, TMBIM6, DGUOK, ATP13A2, NAIP, EYA3, OXCT1, FBF1, CLEC12A, RUFY2, C5orf63, ADGRG1, CMC1, UBE2E2, RAB24, ZNF496, PRRG4, EEF1E1, NDE1, SMARCD1, SVIL, FCRLA, FTH1, TM2D1, VPS39, CIB1, TLR4, ARMCX1, BAZ2A, POLR2J3, FIS1, SLC22A15, ALDH16A1, PAFAH2, MARK2, THBS3, HEXIM2, SMAD2, GPR137, NOXA1, C7orf25, BMP2K, FAM24B, DDX42, TADA3, DCXR, SMOX, RWDD3, TOMM34, NUP50, SEPHS1, PITRM1, NOP16, WDR70, ANKHD1, CLK3, ATP5ME, TCF3, MPND, CPSF7, SRSF7, PIP4P1, HDAC9, LRIF1, NR2C2AP, HMCES, ZNF638, RGL2, CYFIP2, RIC3, ALG9, ATG12, MAPKAP1, DENND5A, KMO, MME, STN1, MDH2, TRA2A, RETREG3, YDJC, PHYKPL, AKAP8L, TOP3A, HS1BP3, FOXP1, UBE2W, DGLUCY, ECH1, NBEAL2, BRD8, SMCHD1, TATDN3, GOLGA8A, PARG, GIMAP4, NIN, TPM2, BACH1, TMEM126B, PGGT1B, OMA1, TMEM33, CELF2, ECHDC2, TNRC18, CSF2RA, PFKFB4, PABPC1, CCT5, IDH3A, TMEM219, DDX59, RGL4, BRPF1, HORMAD1, TOP6BL, SMARCC2, CLEC4A, FAAH2, CDK10, GET1, ARID5A, BICDL1, INTS13, DRAM2, FAM228B, CYP2R1, ELF2, URM1, ARMC2, SIGIRR, RACK1, SPART, CTSA, COMMD3, PHB1, CYBC1, GAPDH, PIGBOS1, CAMTA2, LRRC69, APOL3, MTMR10, TP53I3, TSPAN32, BIN2, SCLT1, RAB6A, RANBP3, AP3D1, TARS2, BRD9, ABHD11, ZDHHC3, MCRS1, ARAP2, BBS2, YWHAE, TAF1A, VPS45, HERPUD1, PACRGL, PRKAG2, MRPS27, SLC26A6, RBM26, ZNF70, GNAS, ABHD5, NFATC3, ARHGDIB, NLRC5, ZNF397, SIRPB1, PSEN2, KIF22, METTL25B, PDCD10, RASSF4, TCF7, TGIF2-RAB5IF, L3MBTL2, POLR2H, FAM185A, ESCO1, KMT2E, MSI2, OSGEP, ATP11B, PIH1D1, RAE1, CEP63, CASP4, MAPK13, CYP2D6, H2AZ2, IFT122, GPR155, TANK, CALHM6, KMT5A, RAB5IF, PPOX, IFT27, GPAT4, SUSD1, ACAA1, PAFAH1B1, CD44, E2F4, RALGAPA2, LRP10, TRMT2A, TCTN1, IRF5, RABGGTB, PNKP, PSMD7, PIWIL4, PPP1CA, ILKAP, TBP, AP4B1, CLMB, CCDC57, BTN2A1, DENND2D, ABCA7, REX1BD, LTA4H, GNLY, GYG1, TTC17, GDPD3, GNG2, ZNF559-ZNF177, ARHGAP30, LTB, ANGPT1, SPIDR, IPO9, STXBP2, ACSF3, CBY1, PACS2, DISP1, KIR2DL1, CBX7, UBE2F, SRRT, ELAPOR1, SLC25A29, HOPX, PIK3IP1, MANBA, HIKESHI, CREBZF, TCAP, MBD6, STT3A, CIC, GSDMB, FXR1, CREB5, RBCK1, PCYT2, GPHRB, METTL23, PABPC4, ZNF211, AUP1, UGP2, VCP, MADD, PCF11, DAXX, TARBP1, MARS1, BANP, EIF3K, ZFYVE27, PDLIM2, RANBP1, ROPN1L, GIT2, TXNDC17, CHMP7, TMEM167B, FSAF1, CEBPZOS, MPPE1, PI4KB, LTB4R, APLP2, TBL2, NPIPB5, MILR1, H2BC5, TNK2, CD8B, LAT2, LIPN, TXNL4A, TNFRSF14, TRIM16, COP1, CDIPT, FAM120AOS, GMPR2, CENPT, BAZ1A, NUP210, CLEC4E, RALA, BAZ2B, HMBOX1, COPB2, DIABLO, BCL2L1, SUGP2, CPNE8, ZNF512, SAP30BP, PTGER4, WIPI2, ZNF266, SMNDC1, ERGIC3, NVL, RESF1, HMGN3, CYB561A3, HIRA, DNASE1L1, CCM2, MRPL46, RYK, ARPC4-TTLL3, AATF, RBM6, ATF4, ACTN4, APBA2, MAP3K8, EVA1C, XAF1, MAP4, CD247, CCDC30, CACNA2D2, EIF4A3, TYMP, UBA52, ZNF707, CCND3, HAUS7, ZNF431, MEF2B, EMC3, PRKRIP1, FNDC3B, ENOSF1, ARHGAP24, ALAS1, DTNB, ARHGEF1, TIA1, LPXN, THEMIS2, WSB1, MTO1, USP36, EHMT1, SWT1, ARMCX5-GPRASP2, TXNRD2, EIF6, EXOC7, PYM1, ETS1, SIRT7, DENND1B, COX16, ARSG, FAM107B, TMCO4, GOLGB1, DELE1, TES, IVNS1ABP, SON, ATP6V0A1, RINL, ZFP90, BOLA1, SH3BP5, ITGA4, TRAPPC12, PLEKHF1, TRPT1, IFITM1, NGLY1, LARP7, PSMD13, TAF1, P2RX5, PTPA, FARP2, EPHB1, DAZAP1, UFL1, RIGI, PSMF1, RUSC1, NDUFA10, UBA3, FOSL2, HAL, IDS, CAST, MXD1, UBE4A, PDCD4, FYN, RABGGTA, ZNF76, ATP5PF, DDX17, HVCN1, EIF2AK1, OCM, KDM2A, SMCO4, FBXO3, ZNF528, NPL, FAM111A, TEX261, TOP3B, FRY, SCYL1, ATP5F1E, RTN1, SPINDOC, KATNIP, CKLF-CMTM1, PFKFB3, PPP3CA, DOK2, NCF1, WARS1, KIAA0753, TSLIG1, ATF7-NPFF, GIGYF2, PPIH, SEMA4C, DEDD2, JAML, AGAP4, MAPRE3, CLPP, CACNA2D4, ZNF706, LST1, DHX8, MVB12A, GLUL, FAM219B, MFNG, MMP25, MRPS11, MOV10, NUMB, OSTM1, MAPRE2, ARK2N, ARHGEF2, EIF4A2, LPAR2, CX3CR1, HSD17B4, PIK3R6, CTDP1, RBMS2, GCH1, PSPC1, FBXO11, ADAM15, BLTP1, THAP3, LCMT1, NDUFA12, CCDC12, EIF2B3, ZCCHC7, SNX25, SP100, ARV1, YIPF1, ATXN7L2, HLA-DQB1, SHISAL2A, ATRIP, PTPN2, MACROD1, NSUN3, EIF4A1, SCIMP, SMPD1, NPRL2, KIAA0513, ZFAND3, CYTH4, AKAP13, CHCHD7, ACSF2, ZNF493, PPP1R35, PAK4, STAT2, ATPAF1, BLK, EMG1, RUFY1, U2AF1L4, ELP2, STX10, PQBP1, GLIPR2, EVL, DENND3, EVI2A, ITGB1BP1, ADCY3, RNASEH2B, BAX, SLC35F5, STRADA, NMRAL1, TAF5L, UIMC1, SANBR, DUSP22, YIPF6, RPAIN, HENMT1, CABIN1, SLC25A45, AACS, SRRM2, SLC2A8, CTSL, GTF2A2, MRPL18, IRAG2, RITA1, GAK, YTHDC1, MPV17, NR2C1, SIK3, CCP110, NFAT5, UBXN7, ACBD5, FHOD1, GK, RIPK3, LILRB1, KLRC4-KLRK1, THOC7, PPP4C, GATAD2A, POLE, ACCS, MXD3, PRELID1, MICAL2, MRPL3, ANAPC4, MYADM, NFU1, FASTKD4, ECE1, EPN2, ZNF185, HEXD, GRB2, ANKRD11, BID, RGS3, EXOSC10, PPCS, ISCU, PLAUR, CRYZL1, RELL2, NFIC, CEP20, C1orf159, STK40, COMMD4, MRPS28, ASAH1, TMEM175, MBD1, PABPN1L, RNF7, NAMPT, LDLRAD4, EIF2B5, SAT1, TRNT1, P2RY10, FAS, LENG8, POLG2, PCSK7, MTG2, AIP, RELT, UPF3A, M6PR, PPP1R13B, CCNH, MS4A3, COPS7B, CNOT1, RWDD1, ATG16L2, GUSB, KATNBL1, NT5C2, NDUFV2
Column: Table_5.xlsx-Disease_vs_Health_NIR_RAS_p0_05-Symbol
Caption: to reveal the comparability of each sample ( Figure 1A ). A total of **5**  Click here for additional data file

Paper: PMC10171460
